Paper: PMC8521165
Gene lists read by software from the paper's tables and supplementary files (Rummagene). Names were converted to human gene symbols, whatever the organism studied; row order is not kept.

Column: fimmu-12-745849.nxml--Mucin_types
Caption: glycosylation. The discovered MUC genes in chicken are still limited compared with human ( **Table 2**)  Mucin genes expressed in the small and large intestine of human and chickenSmall intestineMUC1MUC13MUC2MUC5ac
Genes (7): MUC12, MUC13, MUC15, MUC16, MUC17, MUC4, MUC6

Column: fimmu-12-745849.nxml--Human
Genes (7): MUC1, MUC12, MUC13, MUC15, MUC17, MUC2, MUC4
